Paper: PMC4236746
Source: Rummagene, which extracts columns of genes from supplementary tables. Genes are given as human symbols even where the study used another organism, and not in the table's order.

Column: s12918-014-0099-x.nxml--Gene
Caption: 3. Additionally, we identified several PI3K signaling associated genes in this key pathway (Table **1**)  PI3K signaling associated genes in the key pathway presented in Figure3CBLNGFNTRK1PIK3R1PTK2
Genes (5): CBL NGF NTRK1 PIK3R1 PTK2
